Paper: PMC10196589
Gene lists read by software from the paper's tables and supplementary files (Rummagene). Names were converted to human gene symbols, whatever the organism studied; row order is not kept.

Column: main.nxml-TABLE_2-Gene_symbol
Genes (13): ARID3A, CCDC3, CRELD2, EPHX2, NXN, PGM1, PLEKHM1, PPP2R2D, PRDM16, S1PR1, SLC38A10, SYT2, UBASH3B

Column: main.nxml-TABLE_3-Gene_symbol
Genes (11): ARID1A, CACNA1D, CAMTA1, FER1L5, IGF1R, KCNIP4, KLHL25, LUZP1, PCSK9, SUSD4, WDR70

Column: mmc9.docx-0-Gene
Genes (21): CHL1, CILP, CNNM4, DNTT, EIF4G1, ERGIC1, EXOSC7, HACL2, IFITM1, MAN2A2, MTURN, MYH10, NCOA2, NFIA, PRMT2, PTDSS2, PTGER2, TLL2, VARS1, XRCC3, YPEL3
